Paper: PMC3176917
Source: Rummagene, which extracts columns of genes from supplementary tables. Genes are given as human symbols even where the study used another organism, and not in the table's order.

Column: v1.xml-Table_4-Symbol
Genes (35): A2M, ACHE, ACTA1, ACTB, ACTC1, ACTG1, ACTN2, ACVR1, ACVR2A, ADA, ADM, ADORA2A, AGT, ALDOA, APCS, APOB, APOE, ARF1, ARRB1, ARRB2, CD19, CD22, CD38, FDX1, IFNAR1, LRP1, LRPAP1, NR2F2, PML, POLR1G, SAA1, SAA2, SERPINA3, SLC9A1, SLPI
